Source: Rummagene, which extracts columns of genes from supplementary tables. Genes are given as human symbols even where the study used another organism, and not in the table's order.

Genes (6): SREBF1, ACLY, FASN, GAPDH, SCD, G3BP2
Column: 41419_2023_5706_MOESM1_ESM.docx-1-Gene
Caption: type culture collection of the Chinese Academy of Sciences (Shanghai, China). HNSC cells (Tu686, Tu2**1**)  Supplementary tables

Paper: PMC9988876
